Gene lists read by software from the paper's tables and supplementary files (Rummagene). Names were converted to human gene symbols, whatever the organism studied; row order is not kept.

Genes (1850): AAR2 ABCA12 ABCB4 ABCC2 ABCC4 ABHD1 ABHD12 ABHD12B ABHD13 ABHD16B ABHD3 ABHD6 ABI2 ABI3 ACAD9 ACAN ACE2 ACER2 ACO1 ACP4 ACSBG2 ACSS1 ACSS2 ACSS3 ACTC1 ACTR3B ACYP2 ADAM19 ADAMTS20 ADAMTS3 ADAMTS6 ADAMTSL1 ADCK1 ADGRA3 ADGRF3 ADGRF4 ADGRF5 ADGRG6 ADGRL2 ADGRL3 ADGRV1 ADHFE1 ADM ADPRH ADRA2A AGA AGAP1 AGPAT2 AGXT2 AHR AIFM1 AIFM2 AIFM3 AIG1 AIMP2 AK4 AK5 AKNAD1 AKTIP ALCAM ALDH16A1 ALDH1A1 ALDH3B1 ALDH3B2 ALG12 ALG14 ALG5 ALG8 ALKBH3 ALOX5 ALOX5AP ALOXE3 ALPG ALPK1 ALPL ALPP AMFR AMMECR1 AMOT AMZ1 ANAPC16 ANGPT2 ANK2 ANK3 ANKDD1B ANKMY1 ANKRD18B ANKRD23 ANKRD65 ANO1 ANO10 ANO2 ANO3 ANO7 ANTKMT ANTXR2 ANXA1 ANXA4 AOC1 AP2A1 AP4S1 AP5B1 AP5S1 APMAP APOA2 APOB APOC3 APPBP2 AQP3 ARAF ARAP3 AREG ARHGAP22 ARHGAP24 ARHGAP26 ARHGAP4 ARHGAP42 ARHGDIB ARHGEF10L ARHGEF12 ARHGEF28 ARHGEF37 ARL4A ARL5A ARL6IP5 ARMC10 ARMC2 ARMC5 ARMCX3 ARMCX4 ARMCX6 ARSD ARSG ARSK ART4 ARTN ASGR2 ASPG ASPHD1 ASS1 ATG4D ATP10D ATP13A2 ATP1A4 ATP1B1 ATP23 ATP2A3 ATP2B1 ATP2C2 ATP6AP1 ATP6AP2 ATP6V0A4 ATP6V1B1 ATP8A1 ATP8A2 ATPSCKMT ATRAID ATXN2 AUP1 B3GALT4 B3GALT6 B3GNT3 B4GALT1 B4GALT5 B4GALT6 B9D2 BABAM2 BANK1 BASP1 BATF3 BBS9 BCAP29 BCAP31 BCAS3 BCL2 BFSP1 BIVM BLNK BLOC1S1 BLOC1S4 BMP6 BMP7 BRSK2 BSN BTBD9 BTG1 BTK BUD23 BZW2 C10orf95 C11orf68 C11orf71 C12orf56 C16orf54 C1GALT1C1 C1QA C1R C1orf115 C1orf122 C1orf216 C1orf54 C2 C22orf15 C2orf72 C3orf49 C3orf70 C4BPB C5orf24 C6orf89 C7orf57 C9 CA12 CA2 CABLES1 CACNA2D3 CADM2 CALHM4 CALR CALU CAMK2D CAMK2G CAP2 CAPN6 CAPN8 CARD16 CASP4 CASP5 CASQ1 CATSPERB CATSPERG CAVIN3 CBLB CBLN2 CBR3 CCDC141 CCDC149 CCDC17 CCDC183 CCDC200 CCDC33 CCDC54 CCDC61 CCDC69 CCDC71L CCDC80 CCK CCN1 CCN2 CCNJ CCNP CCNQ CCSER1 CD109 CD151 CD164 CD44 CD46 CD53 CD55 CD59 CD63 CD69 CD81 CD83 CD99L2 CDC42EP1 CDC50A CDC50B CDH5 CDHR5 CDK14 CDK7 CDKN2B CDNF CDR2L CDX1 CDX2 CEBPA CENPB CEP68 CEP85 CERS4 CETN3 CFAP107 CFAP157 CFAP251 CFAP263 CFAP52 CFTR CGA CGB1 CGB7 CGB8 CGREF1 CHAC2 CHCHD10 CHI3L2 CHID1 CHODL CHPF CHPF2 CHRM3 CHRM5 CHST15 CHST4 CIRBP CKMT1A CLCN3 CLCN7 CLCNKA CLDN1 CLDN10 CLDN16 CLDN2 CLDN4 CLDN7 CLDN9 CLEC12A CLEC1A CLEC7A CLIC5 CLIP1 CLMB CLN8 CLPTM1 CLTB CLTRN CLU CMAS CMKLR2 CMTM1 CNBD2 CNIH3 CNNM3 CNPY4 CNTFR COA8 COBLL1 COG8 COL17A1 COL1A2 COL3A1 COL4A5 COL5A1 COL5A2 COLQ COMMD1 COMP COMT COMTD1 COQ4 COQ9 CORO1B CORO6 COX8C CPD CPE CPLX2 CPM CPPED1 CPS1 CPT2 CPTP CRAT CRB2 CRCT1 CREB3L1 CREB3L3 CREB5 CREG1 CRELD2 CREM CRH CRISP3 CRISPLD1 CRTC1 CRYAB CRYBA1 CRYBG2 CSF3R CSMD1 CSRNP1 CST1 CST2 CST3 CST4 CST6 CST7 CSTA CTBP1 CTBS CTPS2 CTRL CTSA CTSD CTSH CTSL CTSO CTXND1 CXCL11 CXCL14 CXCR5 CYB561 CYB561A3 CYB561D1 CYB561D2 CYB5D2 CYBA CYP11A1 CYP19A1 CYP1A1 CYP20A1 CYP2C18 CYP2C9 CYP2U1 CYP39A1 CYP51A1 CYSLTR2 CYTH3 CYYR1 D2HGDH DAB2 DACT1 DACT2 DAO DAZAP2 DAZL DCAKD DCST2 DDR2 DDRGK1 DDX28 DDX3Y DEAF1 DEPP1 DEPTOR DGAT2 DGKI DGKZ DHCR7 DHRS13 DHRS9 DIO1 DIO2 DIPK1A DISP2 DKK2 DLGAP1 DLL3 DLX2 DMD DMXL2 DNAAF19 DNAH3 DNAH7 DNAJA4 DNAJB11 DNAJB12 DNAJB13 DNAJC1 DNAJC30 DNMT3L DOLK DPEP2 DPEP2NB DPM3 DPP10 DPP4 DPPA2 DPPA3 DPY19L2 DRC1 DRC11 DSC1 DSC3 DSEL DSG1 DSG3 DTNB DUOX1 DUOXA1 DUOXA2 DUS2 DUSP10 DUSP28 DUSP6 DUSP9 EBP ECH1 ECM1 EDEM2 EDN1 EFEMP1 EFHB EFNA5 EGFL7 EGFR EGR1 EGR4 EHD1 EID3 EIF1AY EIF2S3B EIF3CL EIF4E1B ELAC1 ELAPOR1 ELK1 ELL3 ELMO1 ELOB EMB EMC10 EMC4 EMC7 ENDOU ENG ENPP1 ENPP4 ENTPD1 ENTPD8 ENTREP3 EPHA4 EPHB4 EPO EPS8L1 EPS8L2 ERBB2 ERG28 ERGIC3 ERLIN1 ERMAP ERP29 ERP44 ERV3-1 ERVFRD-1 ERVW-1 ESAM ESPNL ESRRA ETFDH ETNK1 EVA1A EXD3 EXOC3L1 EXOC6B EXPH5 EXT2 EYA1 EZR F5 F8 FAAH FAAP20 FADS3 FADS6 FAM107B FAM135A FAM13A FAM149A FAM163A FAM171B FAM174A FAM174C FAM180A FAM20A FAM222A FAM234A FAM3A FAM3C FAM43B FAP FAR2 FARS2 FASLG FASTK FBLN1 FBLN2 FBLN5 FBN1 FBN2 FBP1 FBRS FBXO32 FBXW4 FCHSD1 FDX1 FEM1A FER1L5 FEZ1 FGF14 FGFBP2 FGFBP3 FHDC1 FIGN FITM2 FKBP10 FKBP2 FKBP7 FLVCR2 FMN1 FMO4 FNBP1 FNDC10 FNTB FOLR1 FOSB FOXB1 FOXD1 FOXD2 FRMPD3 FRRS1 FRY FSIP1 FSIP2 FUCA2 FUNDC2 FURIN FUZ FXYD3 FXYD5 FZD7 G0S2 G6PC3 GABBR2 GABPB2 GABRR1 GAL3ST1 GALNT18 GASK1B GATA2 GATD3 GBA1 GBE1 GBGT1 GDA GDF6 GDF9 GDPD5 GGACT GGT1 GH2 GINM1 GJA1 GJB5 GJB7 GJD3 GLA GLB1L2 GLCCI1 GLDN GLIS1 GLMP GLRB GLRX GLTP GLTPD2 GLYCTK GM2A GNG11 GNGT1 GNS GOLIM4 GPA33 GPAA1 GPAT3 GPC3 GPC4 GPC5 GPD2 GPLD1 GPN2 GPNMB GPR137 GPR137C GPR143 GPR157 GPR176 GPR3 GPR32 GPR37 GPR68 GPRASP3 GPRC5A GPRC5D GPT GPX3 GRAMD1A GRAMD1C GRAMD2B GRAMD4 GRAP2 GRB14 GRHL2 GRIN3B GRIP1 GRK2 GRN GSPT2 GSTA3 GSTA4 GSTK1 GTF2IRD2 GTF2IRD2B GTPBP6 GULP1 GXYLT1 H2AC11 H2AC18 H2AC25 H2AC8 H2AJ H2BC12 H2BC17 H2BC18 H2BC21 H2BC26 H3-5 H3C4 H6PD HACD1 HACD4 HADH HCAR2 HCAR3 HDAC9 HDDC3 HEATR5A HEBP1 HECW2 HERC3 HEXA HEXB HFE HGSNAT HHAT HK2 HKDC1 HM13 HMG20B HMGCS1 HMGCS2 HMGN2 HMGN3 HMOX1 HNMT HNRNPA1L3 HNRNPCL2 HNRNPCL3 HNRNPH2 HOMER3 HOMEZ HOPX HPCA HPCAL1 HPD HPGD HPSE HRCT1 HRH1 HSD11B2 HSD17B1 HSD17B4 HSD3B1 HSD3B2 HSPA12B HSPA5 HSPA6 HSPB1 HSPB8 HTRA1 HYAL2 HYAL4 IBA57 ICA1 ID4 IDI2 IDS IER2 IFI16 IFNGR1 IFT27 IFT74 IGDCC3 IGFL3 IGFLR1 IGSF5 IKZF1 IKZF2 IL1RAP IL20RB IL21R IL27 IL2RG IL31RA IL36RN IL3RA IL6R IMMP2L IMPA2 INAFM1 INHA INPP4B INSIG1 INSL4 INTS2 IRAG1 IRAK4 IRF5 ISM2 ITFG1 ITGA1 ITGB3 ITGB8 ITGBL1 ITM2B ITPKC ITPRIPL2 IVD IVL JAGN1 JAM2 JAZF1 JUND KANSL3 KAT2B KAT8 KATNBL1 KAZALD1 KCNE5 KCNG1 KCNH3 KCNJ15 KCNJ2 KCNK3 KCNN4 KCNS3 KCTD14 KCTD17 KDF1 KDM5D KDM8 KDSR KHK KIAA1210 KIAA1549 KIAA1549L KICS2 KIF21A KIRREL1 KISS1 KISS1R KL KLF2 KLF4 KLHL22 KLHL27 KLHL4 KLHL5 KLRG1 KMO KPTN KRCC1 KRT18 KRT6A KRT78 KRT8 KRT81 KRTAP5-2 KYNU L3MBTL3 LAD1 LAIR1 LAIR2 LAMA2 LAMA3 LAMB4 LAMP1 LAMP2 LAMTOR1 LAPTM4A LARGE2 LAYN LBP LDLR LEMD1 LGALS13 LGALS14 LGI2 LGMN LGR4 LILRB3 LIMK1 LIPC LMAN2 LMAN2L LMBRD1 LMO7 LNP1 LNPEP LNX1 LONRF2 LPIN1 LRATD1 LRG1 LRIG3 LRP10 LRP5 LRP8 LRPAP1 LRRC24 LRRC69 LRTM3 LTBP2 LTBR LURAP1 LURAP1L LVRN LXN LY6G6C LYPD3 LYSET M1AP MAB21L3 MAB21L4 MADCAM1 MAGEB2 MAGED1 MAGT1 MAN1A1 MAN1C1 MAN2B2 MANBA MANF MAP1LC3A MAP3K13 MAP6 MAP7D3 MAPK10 MARCHF3 MARCKS MARK1 MBNL1 MCFD2 MCOLN1 MCRIP2 ME1 MECOM MED11 MED26 MEGF6 MEGF9 MELTF MEPE MESD MET METTL27 METTL9 MFAP2 MFAP5 MFSD1 MFSD12 MFSD2A MFSD2B MFSD6 MGAT4C MGAT5 MGME1 MGST1 MICALL2 MICU3 MIEF2 MIP MISO1 MISP3 MKNK2 MLLT6 MLXIPL MMAB MMD MMP12 MMP19 MMP24 MORC4 MORN1 MOXD1 MPDU1 MPO MPZ MRAP2 MRC1 MREG MRNIP MROH8 MRPL57 MS4A15 MSL3 MSMO1 MSRB2 MSRB3 MT1X MT4 MTARC2 MTHFD1L MTLN MTM1 MTMR4 MTNR1B MTRES1 MTSS1 MTUS1 MUC15 MUCL1 MUL1 MVK MYADM MYCN MYDGF MYH15 MYL3 MYLIP MYLK MYO16 MYO1H MYOCD MYOM1 MYORG NAA11 NAA80 NAALAD2 NAALADL2 NACA2 NACC2 NAGLU NAGPA NALCN NAP1L5 NAPEPLD NAV3 NAXE NBEA NCAM2 NCCRP1 NCEH1 NCOA5 NCSTN NDUFAF2 NDUFB11 NEB NECTIN3 NEDD8 NEK1 NEK5 NEK7 NEK8 NENF NEU1 NEURL1 NEURL1B NFKBIB NFKBIZ NHLRC1 NKAIN1 NKIRAS1 NKPD1 NLGN1 NLGN4X NLRP10 NLRP12 NME3 NME7 NMRK1 NOSIP NOXA1 NOXO1 NPB NPFFR2 NPIPB2 NPPB NQO1 NSDHL NSUN3 NT5E NTN1 NTN4 NTNG1 NUCB2 NUDT16L1 NUDT18 NUDT19 NUDT8 NUDT9 NUS1 OAF OBSL1 ODAD3 ODAM ODAPH OGDH OLFML3 OMG OPN3 OPRD1 OR2F1 OR2W3 OR56A3 OR6B1 OR8G5 ORAI1 ORMDL1 ORMDL2 OSBP2 OSMR OSR2 OSTM1 OTOGL OXLD1 P2RY2 P2RY6 P3H2 P3H4 P4HTM PAAF1 PABPC3 PAFAH2 PAGE4 PAK3 PANK1 PAPPA PAPSS2 PAQR7 PARM1 PARP16 PAXX PCBP1 PCDH1 PCDH11X PCDH12 PCDH7 PCDHGA11 PCDHGB4 PCDHGB5 PCDHGC3 PCF11 PCLO PCP2 PCP4 PCP4L1 PCSK1N PCSK6 PCTP PDE6H PDF PDGFC PDGFRB PDGFRL PDIA3 PDK2 PDZD2 PEAR1 PECAM1 PEDS1 PEG10 PEPD PERP PET100 PET117 PEX11G PEX16 PEX39 PEX6 PFKL PGAM2 PGAP3 PGAP6 PGBD4 PGC PGCKA1 PGF PGLS PHETA2 PHEX PHF2 PHKG1 PHOSPHO1 PHOX2A PHYHIPL PI4KA PIBF1 PIGO PIGP PIGQ PIGU PIGV PIK3C2G PIR PITPNM2 PIWIL3 PKD2 PKP3 PLA2G12A PLA2G15 PLA2G2A PLA2G2F PLA2G4A PLA2G4C PLA2G4F PLA2G7 PLAC1 PLCB1 PLD6 PLEKHA5 PLK2 PLPP6 PLSCR4 PLTP PMS2 PNCK PNPLA3 PODNL1 POF1B POGLUT1 POGLUT3 POLE4 PON2 PON3 PORCN POSTN POTEI POTEJ PPIB PPIC PPIL6 PPM1A PPP1R1C PPP1R3E PPP1R3G PPP1R9A PPP3CA PRDX4 PRDX6 PRELP PRKAG2 PRKCA PRKCE PRKCZ PRLR PRMT2IP PRMT6 PROB1 PROCR PRR14L PRR22 PRR9 PRRG1 PRRG2 PRRT1B PRSS23 PRSS27 PRSS41 PRSS8 PSCA PSD3 PSD4 PSEN2 PSG11 PSG2 PSG3 PSG4 PSG5 PSG7 PSKH1 PSMB8 PSMD5 PSMG4 PSPN PTCH2 PTCHD1 PTCHD4 PTCRA PTEN PTGFRN PTGR1 PTMA PTPN21 PTPN22 PTPRD PTPRK PTPRR PTPRZ1 PTRH1 PURB PWWP3B PYCARD PYCR3 PYGM QPRT QSOX1 R3HDM2 RAB11FIP5 RAB15 RAB5IF RABAC1 RABEP2 RADIL RADX RAI14 RALGAPA2 RAMP1 RANGRF RAP1GAP RAPGEF4 RAPH1 RARRES1 RASAL2 RASSF5 RBBP6 RBKS RBM24 RBMS1 RCN1 RDH11 REEP5 REEP6 RELL1 RELL2 REPS2 RET RETREG1 RETSAT RGCC RGL2 RGS20 RHBDD3 RHBDL2 RHOBTB1 RHOBTB3 RHOD RHOV RIMS2 RIPK2 RMDN2 RMDN3 RND3 RNF103-CHMP3 RNF11 RNF128 RNF135 RNF139 RNF157 RNF170 RNF212B RNF223 RNF44 RNPEPL1 RORC RPN2 RPP25L RPS4Y1 RRP7A RS1 RTN4 RUNX2 RUSF1 RXYLT1 S100A14 S100A6 S100A7 S100P SAA2 SACK1F SAMD10 SAMD14 SAMTOR SAT1 SATL1 SCAMP4 SCAND1 SCAP SCARA5 SCARB2 SCD5 SCEL SCIN SCN3B SDC1 SDC3 SDCBP SDF2 SDF2L1 SDHAF4 SECISBP2L SELENOO SEMA3B SEMA3C SEMA5A SERP2 SERPINB2 SERPINB5 SERPINB7 SERPINB8 SERPINE1 SERPINE2 SERPINE3 SERPINH1 SERPINI1 SESN3 SESTD1 SETSIP SFXN4 SGCE SGK2 SGMS2 SGPP2 SGSH SGSM1 SH2B2 SH2D3C SH2D5 SH3GLB2 SH3KBP1 SH3TC2 SH3YL1 SHISA2 SIGIRR SIGMAR1 SIL1 SIX5 SLA SLC11A2 SLC12A3 SLC12A8 SLC14A1 SLC15A2 SLC16A11 SLC16A12 SLC16A5 SLC16A7 SLC17A4 SLC18B1 SLC1A2 SLC22A11 SLC22A23 SLC22A4 SLC22A5 SLC23A1 SLC23A2 SLC24A2 SLC25A25 SLC25A30 SLC25A35 SLC25A42 SLC25A45 SLC25A47 SLC26A2 SLC26A4 SLC27A4 SLC28A2 SLC29A3 SLC2A11 SLC2A13 SLC2A5 SLC2A8 SLC2A9 SLC30A2 SLC33A2 SLC35A2 SLC35C1 SLC35F6 SLC35H1 SLC38A10 SLC38A11 SLC38A7 SLC39A1 SLC39A11 SLC39A4 SLC39A8 SLC3A2 SLC41A2 SLC44A1 SLC44A5 SLC48A1 SLC49A4 SLC4A4 SLC52A1 SLC52A3 SLC5A11 SLC5A2 SLC5A6 SLC61A1 SLC66A1 SLC6A15 SLC6A19 SLC6A2 SLC6A20 SLC6A8 SLC6A9 SLC7A1 SLC7A11 SLC7A5 SLC8A1 SLC8A3 SLC8B1 SLC9A1 SLC9A2 SLCO4C1 SLITRK1 SLPI SMAD7 SMIM14 SMIM19 SMIM29 SMIM30 SMIM43 SMPD1 SMPD2 SMPDL3B SMTNL2 SNAI1 SNAI2 SNAP91 SNTB1 SNX21 SNX22 SNX29 SNX5 SOCS2 SOD3 SORBS1 SORCS2 SORL1 SOS2 SOWAHD SOX9 SPARC SPART SPATA22 SPATA24 SPATA7 SPCS1 SPCS3 SPDYC SPEF2 SPESP1 SPINT1 SPINT2 SPIRE1 SPMIP1 SPN SPPL2A SPRY2 SPRY3 SPSB4 SPTA1 SPTLC3 SQSTM1 SRCIN1 SRI SRPX SRPX2 SRXN1 SSR4 ST3GAL1 ST3GAL4 ST3GAL6 ST6GALNAC4 ST7 ST7L ST8SIA4 STARD10 STAT4 STBD1 STEAP1 STEAP4 STN1 STOM STON1 STPG3 STRA6 STX11 STX1B STXBP1 SUMF1 SUMF2 SURF1 SUSD6 SVEP1 SYN1 SYNGR1 SYNGR2 SYNJ2 SYPL2 SYS1 SYT1 SYT12 SYT8 TAB3 TACR3 TADA1 TAFA2 TAPT1 TAX1BP1 TBC1D1 TBC1D25 TBC1D30 TBC1D31 TBL2 TCAF1 TCAF2 TCEAL7 TCHH TCHHL1 TCTA TECR TENM1 TENM2 TENT5B TEX15 TEX261 TEX264 TFPI TFPI2 TGFB1 TGFB2 TGFBI TGFBR3 THAP10 THAP8 THBS1 THEM5 THNSL1 THSD4 THSD7A TIGD2 TIMP1 TIMP3 TIPE1 TKFC TLCD1 TLCD2 TLCD5 TLL2 TLR5 TM9SF3 TM9SF4 TMBIM6 TMC3 TMED1 TMED3 TMED9 TMEM106B TMEM108 TMEM115 TMEM117 TMEM129 TMEM130 TMEM131L TMEM134 TMEM141 TMEM158 TMEM170B TMEM179B TMEM18 TMEM182 TMEM187 TMEM200A TMEM208 TMEM213 TMEM214 TMEM222 TMEM223 TMEM236 TMEM242 TMEM259 TMEM38B TMEM40 TMEM44 TMEM45B TMEM54 TMEM59 TMEM63A TMEM70 TMEM74B TMEM79 TMEM80 TMEM86B TMEM9B TMPRSS11E TMTC1 TMTC2 TMX4 TNFSF12 TNNC1 TNR TOGARAM2 TOM1 TOM1L2 TOR2A TP53INP2 TP53TG5 TP63 TPP1 TPRA1 TRADD TRAPPC14 TRAPPC6A TREM1 TREML2 TRIB3 TRIM29 TRIM36 TRIM39 TRIM55 TRIM58 TRIM63 TRIOBP TRMT2B TRPV6 TSC22D1 TSKS TSPAN10 TSPAN12 TSPAN13 TSPAN8 TSPAN9 TSPOAP1 TSPYL4 TSTD1 TTC17 TTC21A TTC32 TTC39A TTLL11 TTPA TTR TTYH1 TUB TUBA4A TUBB3 TULP1 TUSC1 TUSC3 TXNDC11 TXNDC12 TXNRD1 TXNRD2 TXNRD3 TYRO3 TYSND1 UBALD2 UBC UBE3B UBQLN2 UBXN8 UGT1A7 ULK1 UNC119 UNC13C UNC13D UPK1A UPK1B UQCC3 UQCC4 UQCC6 UQCRQ URGCP URM1 USF2 USP40 USP43 USP46 UTY UXT VASN VAV3 VCAN VGLL3 VILL VIPR1 VIT VNN2 VPS16 VPS9D1 VSIG10 VSIR VTCN1 VTN VWCE VWDE WDR13 WDR53 WDR64 WDR72 WFS1 WIPI1 WNK2 WNT3A WNT5B WNT7A WNT9B WWC1 XBP1 XCL1 XK XKRX YIF1A YIPF3 YIPF7 ZBED6 ZBED8 ZBTB22 ZBTB7C ZC3H11B ZCCHC14 ZCWPW1 ZDHHC1 ZDHHC12 ZDHHC14 ZDHHC16 ZDHHC20 ZDHHC24 ZDHHC9 ZFP36L2 ZFY ZG16 ZHX2 ZNF117 ZNF140 ZNF208 ZNF345 ZNF414 ZNF488 ZNF506 ZNF518A ZNF570 ZNF608 ZNF609 ZNF614 ZNF626 ZNF676 ZNF711 ZNF728 ZNF76 ZNF783 ZNF837 ZNF891 ZP1 ZP3 ZSCAN10 ZSCAN18
Column: pnas.2310502121.sd01.xlsx-DEGs_in_GATA2_KD_TSCs-DEGs_in_GATA2-KD_Human_TSC_vs_Control_Human_TSC

Genes (2242): A2M AAMDC AARSD1 AASS ABAT ABCA1 ABCA2 ABCA4 ABCC5 ABCG1 ABCG4 ABHD10 ABHD17C ABLIM3 ACADM ACADSB ACBD7 ACD ACKR4 ACOT4 ACOX2 ACSF3 ACSL1 ACTN2 ACTR1B ACTR8 ACVRL1 ADA ADAM11 ADAM12 ADAM28 ADAMTS17 ADAMTS4 ADAMTSL3 ADAP1 ADAR ADCY10 ADCY3 ADD3 ADGRA2 ADGRB2 ADGRE2 ADGRG2 ADGRG5 ADRA2B ADRA2C ADRB1 ADSL AEBP1 AFAP1 AFAP1L1 AFAP1L2 AFMID AGAP2 AGPAT4 AHRR AIDA AJAP1 AK7 AKAP12 AKAP5 AKAP7 AKIP1 AKNA AKR1B15 ALDH1A3 ALDH3A2 ALDOA ALDOC ALG10 ALK ALKBH2 ALKBH6 ALOX15B ALX1 ALX3 ALX4 AMN1 ANG ANGPT4 ANGPTL6 ANK1 ANKH ANKHD1 ANKK1 ANKLE1 ANKMY2 ANKRD1 ANKRD33 ANKRD36 ANKRD36B ANKRD37 ANKRD61 ANP32E ANPEP AOC2 AP1S3 APAF1 APBA2 APBB1 APCDD1 APLF APOBEC3B APOBEC3C APOBEC3D APOBEC3F APOBEC3G APOBEC3H APOD APOE APOL1 APOL2 APOL3 APOL4 APOL6 ARFGEF3 ARHGAP11A ARHGAP19 ARHGAP28 ARHGAP29 ARHGAP30 ARHGAP31 ARHGAP40 ARHGEF10 ARHGEF19 ARHGEF4 ARHGEF40 ARID4A ARID5A ARL13B ARL14EPL ARL15 ARNT2 ARRB2 ARRDC2 ARRDC3 ART5 ARVCF ASAH2B ASAP2 ASB2 ASIC1 ASPHD2 ASPM ASPNAT ASRGL1 ASXL3 ATAD2 ATAD5 ATAT1 ATF2 ATF7IP2 ATOH8 ATP10A ATP11B ATP12A ATP8B2 ATP8B3 ATP8B4 ATXN1 AURKA AURKB AURKC AZIN2 B4GALNT3 B4GALNT4 B4GALT2 BACE2 BACH2 BAG2 BAG4 BAHCC1 BARD1 BARX2 BATF2 BBS1 BBS12 BBS5 BBS7 BCAS4 BCAT1 BCL6 BCOR BDH2 BDKRB1 BDKRB2 BDNF BID BIK BIRC3 BIRC5 BIRC7 BLM BLOC1S2 BMP4 BMP8B BNC1 BNIP3 BNIP5 BNIPL BRCA1 BRIP1 BRSK1 BSCL2 BST2 BTG3 BTN2A2 BTN3A1 BTN3A2 BTN3A3 BTNL9 BUB1 BUB1B C10orf105 C10orf90 C11orf16 C11orf65 C12orf75 C15orf62 C16orf86 C16orf95 C17orf100 C17orf67 C18orf54 C1QL1 C1RL C1S C20orf144 C20orf96 C21orf58 C21orf91 C2orf66 C2orf92 C3 C4orf46 C5AR1 C5orf34 C5orf63 C6orf163 C8orf88 CA11 CA13 CACNA1F CACNA1G CACNA1H CACNA2D2 CACNB1 CACNB3 CALCB CALN1 CAMK1 CAPG CAPN2 CAPN5 CARD11 CARD6 CARMIL2 CASP3 CASP6 CASP7 CASP8AP2 CASZ1 CAVIN1 CBLC CBR1 CBX8 CC2D2A CCDC110 CCDC112 CCDC138 CCDC14 CCDC146 CCDC150 CCDC187 CCDC191 CCDC24 CCDC28B CCDC3 CCDC74A CCDC74B CCDC77 CCDC8 CCDC82 CCDC88A CCDC88B CCDC88C CCKBR CCNA2 CCNB1IP1 CCND1 CCNE1 CCNG2 CCNI2 CCNJL CCNO CCNYL1 CCR10 CCRL2 CD19 CD24 CD2AP CD302 CD37 CD40 CD6 CD7 CD70 CD74 CD82 CDC20 CDC25A CDC25B CDC25C CDC42EP5 CDC45 CDC6 CDCA2 CDCA3 CDCA5 CDCA7 CDCA8 CDH4 CDHR3 CDIP1 CDK1 CDK18 CDK5R2 CDKN1B CDKN2A CDKN3 CDON CDSN CDT1 CEACAM20 CEL CELF5 CELSR3 CEMIP CENPA CENPE CENPF CENPH CENPI CENPK CENPM CENPO CENPQ CENPVL3 CENPW CEP128 CEP15 CEP170 CEP19 CEP250 CEP55 CEP57L1 CEP70 CEP78 CERK CFAP126 CFAP20DC CFAP300 CFAP36 CFAP44 CFAP45 CFAP53 CFAP97 CFAP99 CFL2 CGAS CGN CHAD CHAF1A CHAF1B CHAT CHD7 CHDH CHEK1 CHEK2 CHIC1 CHMP4A CHRNA3 CHRNA5 CHST10 CHST2 CHST7 CHTF18 CIBAR1 CIMAP1B CIP2A CIT CKAP2 CKAP2L CKB CKS1B CKS2 CLCA2 CLCN2 CLCNKB CLDN19 CLDN3 CLIC6 CLIP3 CLK1 CLK4 CLSPN CLSTN2 CMBL CMPK2 CMTM7 CNN2 CNN3 CNP CNTNAP2 CNTNAP4 COBL COL15A1 COL16A1 COL27A1 COL5A3 COL6A1 COL6A2 COL6A3 COL9A3 COLEC11 CORO1A CORO2B COX16 COX20 COXFA4L3 CPA2 CPAMD8 CPAP CPLX1 CPSF4L CPZ CRACR2A CRACR2B CRIP1 CRYBA2 CRYZ CRYZL1 CSAG1 CSAG2 CSF1 CSNK1G3 CSRP2 CTAG2 CTDSPL CTNNAL1 CTSE CTXN1 CX3CL1 CXCL10 CXCL12 CXCL2 CXCR2 CXorf38 CYB5A CYGB CYLD CYP24A1 CYP26A1 CYP27B1 CYP27C1 CYP2J2 CYP3A5 CYS1 DAAM2 DACT3 DBF4B DBNDD1 DBNDD2 DCBLD2 DCDC2 DCDC2B DCK DCTPP1 DDAH1 DDAH2 DDB2 DDIAS DDN DDO DDX11 DDX43 DDX47 DDX52 DDX60 DDX60L DEGS2 DEK DEMA1 DENND2C DEPDC1 DEPDC7 DERL3 DES DGKD DGKE DHDH DHRS2 DHRS3 DHX58 DIAPH3 DIRAS1 DLC1 DLG1 DLG2 DLG3 DLGAP2 DLGAP5 DLL1 DLL4 DLX5 DLX6 DMKN DMTN DNAAF3 DNAAF8 DNAH5 DNAH8 DNAJB4 DNAJB5 DNAJC28 DNAJC9 DNALI1 DNER DNMBP DNMT1 DNMT3B DOCK3 DOK1 DOK4 DPF3 DPPA4 DPYSL2 DQX1 DRC10 DRC2 DRC4 DRC5 DRC7 DRP2 DSCC1 DTL DTX3L DUSP22 DUSP23 DYNC2H1 DYNC2I1 DYNLT4 DYRK1B DZANK1 DZIP1 E2F1 E2F2 E2F3 E2F7 E2F8 EBF2 EBLN2 ECE1 ECI2 ECT2 EEF2K EEPD1 EFCAB7 EFEMP2 EFHC1 EFNA3 EFNB3 EGFL8 EGLN3 EGR3 EHD2 EHHADH EIF4A1 EIF4E3 EIF5A2 ELK3 EML6 ENC1 ENO2 ENTPD2 ENTREP2 EPB41L2 EPHA10 EPHA2 EPHA8 EPHB3 EPHB6 EPM2A EPOR EPSTI1 ERCC2 ERCC6L ERN2 ERO1B ERRFI1 ESCO1 ESCO2 ESD ESPL1 ESRRB ESYT3 ETS1 ETV7 EVPL EXO1 EXOSC9 EZH2 EZHIP F12 F2R F7 FABP3 FABP7 FAHD2B FAIM FAM111A FAM111B FAM131C FAM161A FAM162A FAM167A FAM227A FAM229A FAM3B FAM50B FAM9C FANCB FANCC FANCG FANCI FAR1 FAS FAT2 FAXC FAXDC2 FBLN7 FBN3 FBP2 FBXL16 FBXL2 FBXO17 FBXO2 FBXO25 FBXO27 FBXO41 FBXO44 FBXO6 FCGRT FCHO1 FEM1B FGF11 FGF12 FGF2 FGF22 FGFR1 FGFRL1 FGGY FHIP1B FHIT FHL1 FIGNL1 FIGNL2 FILIP1 FILIP1L FKBP1B FKBP5 FLI1 FLNB FLT1 FLT4 FMNL2 FMO5 FNDC4 FNIP2 FOSL2 FOXA1 FOXA3 FOXC1 FOXC2 FOXI3 FOXL2 FOXM1 FOXO1 FOXP1 FRAS1 FREM1 FRMD3 FRMPD1 FRRS1L FRYL FRZB FSCN1 FSD1 FSD1L FTCD FUT1 FUT4 FXR1 FYB2 FZD2 FZD4 FZD5 GABBR1 GABRA3 GABRE GABRQ GALNT14 GALR2 GAPDH GAPDHS GARIN1B GAS1 GAS6 GATA4 GATA5 GATA6 GATM GBP1 GBP3 GBP4 GBX2 GCA GCH1 GCNT1 GDAP1 GDF11 GFAP GGN GINS1 GINS2 GINS4 GIPC2 GIPC3 GIPR GJB2 GJC1 GJC2 GKAP1 GLI3 GLIPR2 GLUD2 GMFB GMNN GMPR GNA13 GNB3 GNB4 GNB5 GNG4 GNG7 GPAT2 GPATCH2L GPD1L GPER1 GPR132 GPR156 GPR27 GPR4 GPR63 GPSM1 GPSM3 GREB1 GREB1L GRID2IP GRK5 GRM4 GRPEL2 GSAP GSDMB GSTM2 GTF2H2 GTSE1 GTSF1 GUCA1B GUCY2F GVQW3 GXYLT2 GYG2 H3C10 HAND1 HAP1 HAPLN3 HASPIN HAUS3 HAUS6 HCAR1 HCN4 HDAC11 HDGFL3 HDIP1 HELLS HELZ2 HEPHL1 HERC5 HERC6 HES4 HES6 HES7 HEYL HHEX HIF3A HIP1 HIPK2 HIVEP2 HIVEP3 HJURP HLA-B HLA-DOB HLA-DQB1 HLA-DRB1 HLA-F HMCN2 HMGA1 HOXA1 HOXB3 HOXB4 HOXB6 HOXB7 HOXC6 HOXC9 HPN HPRT1 HROB HS3ST3A1 HS3ST3B1 HSD11B1 HSH2D HSPA12A HSPG2 HTRA4 HVCN1 HYKK HYPK ICAM1 ICAM4 ICAM5 ICOSLG ID2 ID3 IER3 IER5L IFFO1 IFI27 IFI27L2 IFI35 IFI44 IFI44L IFIH1 IFIT1 IFIT1B IFIT2 IFIT3 IFIT5 IFITM1 IFITM2 IFITM3 IFNL1 IFNL2 IFNL3 IFT172 IFT22 IFT38 IFT56 IFT70A IFT81 IFTAP IGF2 IGF2BP1 IGFBP6 IGFL1 IGSF1 IGSF22 IGSF9B IKBKE IKZF3 IL10RA IL17C IL17RB IL17RD IL17REL IL1A IL20RA IL23A IL27RA IL32 IL6 IMPA1 INAVA INHBA INHBB INPP5J IP6K3 IQGAP3 IRF2 IRF4 IRF6 IRF8 IRF9 IRX2 IRX4 ISCA2 ISG15 ISG20 ISL2 ITGA2 ITGA2B ITGA9 ITGAE ITGB3BP ITLN2 ITPKA ITPKB ITPR3 ITPRIPL1 IZUMO1 JAG1 JAG2 JAK3 JAM3 JMJD7-PLA2G4B JPH3 JRKL KANSL2 KATNAL1 KBTBD11 KBTBD6 KBTBD8 KCNAB3 KCND3 KCNF1 KCNH2 KCNIP2 KCNJ11 KCNJ8 KCNK12 KCNK4 KCNMB3 KCNN1 KCNN3 KCNQ4 KCNS1 KCNT1 KCNV1 KCTD15 KCTD19 KCTD9 KDM1A KDM5B KDM7A KHDC4 KHDRBS3 KIAA0753 KIAA1217 KIAA1958 KIF11 KIF12 KIF13B KIF14 KIF15 KIF18A KIF18B KIF20B KIF21B KIF23 KIF24 KIF26B KIF2C KIF4A KIF5A KIF5C KIF7 KIFBP KIFC1 KIZ KLC3 KLF11 KLF15 KLF6 KLF9 KLHDC10 KLHDC7A KLHDC8B KLHL13 KLHL17 KLHL23 KLK7 KLK8 KLLN KMT2A KNL1 KNTC1 KPNA5 KREMEN2 KRT15 KRT17 KRT24 KRT3 KRT71 KRT80 KRTAP1-5 L3MBTL1 LACC1 LAMA1 LAMA4 LAMP3 LAP3 LARP6 LASP1 LBX2 LCA5 LCMT1 LCNL1 LDAF1 LDHA LENG8 LEP LGALS1 LGALS3 LGALS3BP LGALS9C LGALSL LHFPL2 LHFPL6 LHX2 LHX4 LIF LIMCH1 LIMD2 LIME1 LIN28A LIN7C LIN9 LINGO1 LITAF LLGL1 LMF1 LMNB1 LMNTD2 LMO2 LMX1B LPAR5 LPP LRFN4 LRP1 LRP12 LRP2 LRRC15 LRRC3 LRRC32 LRRC39 LRRC40 LRRC56 LRRC8C LRRCC1 LRRFIP1 LRRN4 LSM5 LSP1 LTA LTB LTBP4 LTK LY6D LY6G5B LY6K LY6L LYAR LYPD6 LYRM9 LZTFL1 LZTS1 MACC1 MAD2L1 MAGEA10 MAGEA11 MAGEA12 MAGEA2 MAGEA3 MAGEA4 MAGEA6 MAGEA9 MAGEA9B MAGED4 MAGI3 MAL2 MAMSTR MAOA MAP10 MAP1A MAP1B MAP2K6 MAP3K20 MAP3K3 MAP3K6 MAP4K4 MAP9 MAPK11 MAPK12 MAPKAPK3 MAPKBP1 MAPRE2 MARCKSL1 MAST1 MAST3 MASTL MAT1A MATR3 MB MBOAT2 MCAM MCF2L MCM10 MCM6 MCM8 MCOLN2 MCOLN3 MCTP2 MDC1 MDFI MDFIC ME2 MED12L MEIOB MEIS1 MELK MEOX1 MERTK MEST METTL17 MEX3A MFHAS1 MFNG MGAT3 MGMT MICB MIS18A MITD1 MKRN2OS MLF1 MLKL MLLT3 MMEL1 MMP11 MMP17 MMP2 MMRN2 MMS22L MN1 MND1 MNS1 MNX1 MOB1A MORN4 MPP2 MPZL2 MPZL3 MR1 MRGPRX1 MRLN MRPL16 MRPL38 MSANTD2 MSANTD4 MSH5 MSI1 MSLN MSN MSS51 MST1R MSX1 MT-CO1 MT-ND4 MT-ND4L MT-ND5 MT-ND6 MT1G MT1H MTFR2 MTMR8 MTMR9 MTURN MUC16 MUC2 MUC3A MUC4 MUC6 MX2 MXI1 MXRA5 MYBL2 MYBPC2 MYEF2 MYEOV MYH11 MYH14 MYL4 MYO10 MYO15B MYO1B MYO1F MYO5C MYOZ1 MYSM1 MYZAP NAA40 NAB1 NABP1 NAPSA NBL1 NCAPG NCAPG2 NCAPH NCF2 NCOA7 NCS1 NDE1 NDN NDRG1 NDRG4 NDUFV2 NECAB1 NEDD1 NEFH NEIL2 NEK2 NEK6 NEMP1 NEO1 NES NEU3 NEURL3 NFASC NFATC2 NFATC4 NFE2L3 NFIX NFKBID NFKBIE NGEF NGF NGFR NHERF2 NIBAN1 NIPA1 NIPAL2 NKD1 NKD2 NKX6-1 NLGN2 NLN NLRC5 NLRP1 NLRP6 NMB NME4 NMNAT2 NMRK2 NNAT NNT NOCT NOD1 NOD2 NOL4L NOS2 NOSTRIN NOTCH3 NPAS2 NPHP1 NPHP4 NPIPB12 NPM2 NPNT NPR1 NPR2 NPTX1 NR1D1 NR1H3 NR4A2 NR4A3 NR6A1 NRARP NREP NRG4 NRGN NRIP3 NRM NRP1 NRP2 NRTN NSD2 NSMCE3 NSMF NSUN7 NT5DC2 NTHL1 NUAK1 NUDT11 NUDT12 NUDT13 NUDT6 NUDT7 NUF2 NUP62CL NUSAP1 NUTM2F NXPE3 NXPH3 NXPH4 NYAP1 NYNRIN OAS1 OAS2 OAS3 OASL OBI1 OBSCN OGFR OIP5 OLAH OPTN OR1F1 ORAI2 ORC1 ORC6 OSBPL10 OSBPL1A OSBPL3 OSBPL5 OTOG OTULINL OTX1 P4HA1 PABPC1L PACSIN1 PADI1 PADI2 PAFAH1B3 PAICS PAIP2B PAK6 PALLD PAM16 PAN2 PAOX PAPLN PAPOLG PAQR4 PAQR6 PAQR8 PARD3B PARP10 PARP11 PARP12 PARP14 PARP8 PARP9 PARPBP PARVB PASD1 PATL2 PATZ1 PAX4 PAX9 PBK PBX3 PCBP4 PCGF5 PCOLCE PCSK4 PCSK5 PDE10A PDE2A PDE3B PDE4A PDE5A PDE8A PDE8B PDGFRA PDK3 PDLIM1 PDLIM3 PEBP4 PECR PEG3 PER3 PERM1 PFKFB3 PFKP PGBD1 PGGHG PGLYRP4 PGM1 PGM2L1 PGPEP1L PHACTR1 PHF11 PHF19 PHLDA1 PHLDB3 PHOSPHO2 PHTF1 PHYH PIAS2 PICALM PIF1 PIGM PIK3CB PIK3R5 PILRB PIMREG PIP4K2A PIP4P2 PITPNC1 PITPNM3 PITX2 PKDCC PKMYT1 PKN3 PLA2G10 PLA2R1 PLAAT2 PLAAT4 PLAU PLAUR PLCB2 PLCB4 PLCD1 PLCH1 PLCH2 PLCXD3 PLEKHA2 PLEKHB1 PLEKHG4 PLEKHG5 PLEKHH2 PLEKHH3 PLIN1 PLIN4 PLIN5 PLK1 PLK4 PLPP2 PLPP7 PLPPR2 PLS1 PLSCR1 PLXDC1 PMCH PML PMP22 PNMA2 PNMA5 PNMA6E PNMA8B PNN PNPT1 PODXL POLD1 POLE2 POLG2 POLK POLQ POLR3G POMGNT2 POPDC1 POTEE POU4F1 PPARGC1B PPAT PPFIA4 PPL PPM1J PPM1K PPM1L PPM1M PPP1R14A PPP1R14C PPP1R18 PPP2R5A PRAME PRCD PRDM15 PRELID3A PREX1 PRICKLE3 PRKAA2 PRKAB2 PRKACB PRKCI PRKX PROM1 PRPH2 PRR11 PRR36 PRRT4 PRRX2 PRTG PRTN3 PRX PRXL2B PRXL2C PSIP1 PSMA2 PSMB9 PSME1 PSME2 PSRC1 PSTPIP1 PSTPIP2 PTCH1 PTGER3 PTGR2 PTGR3 PTHLH PTK7 PTMS PTPDC1 PTPN13 PTPRS PWP2 PXN PYGO1 PYROXD2 PZP QSER1 QTRT2 R3HDM1 RAB13 RAB19 RAB26 RAB29 RAB38 RAB3A RAB3IP RAB40B RABL3 RACGAP1 RAD51AP1 RAD51C RAG1 RALBP1 RALGPS2 RANBP17 RAPGEF5 RARG RASA3 RASD1 RASD2 RASGEF1A RASGEF1C RASGRP2 RASGRP3 RASL11A RASSF4 RASSF8 RBAK RBFOX3 RBM11 RBM20 RBM43 RBP7 RBPMS RBPMS2 RCBTB1 REC8 RECK RECQL REEP2 RESF1 RFC3 RFC4 RFLNA RFLNB RFX5 RFX7 RFXAP RGL1 RGMA RGS12 RGS16 RGS19 RGS9 RHBDL1 RHEBL1 RHOBTB2 RHOQ RIC3 RIGI RILPL2 RIMKLA RIMS3 RIPOR1 RIPPLY3 RMI2 RMND1 RNASE1 RND1 RND2 RNF112 RNF122 RNF125 RNF130 RNF138 RNF213 RNF43 ROBO1 ROR2 RPA1 RPF1 RPF2 RPGRIP1L RPH3AL RPL39L RPS6KA1 RPS6KL1 RRAS RRM2 RRM2B RSKR RSPO4 RSRP1 RTKN2 RTN4RL2 RTP4 RUBCNL RUFY3 RUMY1 RUMY2 RUMY3 RUMY4 RUNDC3B RYR1 S100A13 S100A16 S100A3 S100A4 S100Z S1PR1 SACK1A SACK1D SACS SALL2 SALL4 SAMD9 SAMD9L SAMHD1 SANBR SAPCD2 SARNP SASS6 SAT2 SATB1 SATB2 SAXO6 SBK1 SBSN SCARF2 SCART1 SCCPDH SCN4A SCN5A SCNN1A SCNN1G SCRN1 SCUBE1 SCUBE3 SDHAF3 SDK1 SDK2 SDR42E1 SEC14L2 SEC14L4 SEC31B SECTM1 SELENBP1 SEMA3F SEMA3G SEMA4D SEMA6D SENP7 SEPTIN1 SEPTIN10 SEPTIN11 SEPTIN14 SERPINB1 SERPINB6 SERPINB9 SETBP1 SETD4 SEZ6L2 SFMBT2 SFN SGK3 SGO1 SGO2 SGTB SH2B3 SH2D2A SH3BGRL3 SH3GL3 SH3RF2 SHANK1 SHANK3 SHC2 SHCBP1 SHFL SIAH1 SIM2 SINHCAF SIPA1 SIRPB2 SIX1 SIX3 SIX4 SKA1 SKA3 SKIDA1 SLC10A4 SLC12A5 SLC13A4 SLC15A3 SLC16A6 SLC16A8 SLC17A7 SLC1A1 SLC22A17 SLC25A18 SLC25A19 SLC25A24 SLC25A29 SLC25A34 SLC25A4 SLC25A40 SLC26A1 SLC27A2 SLC28A3 SLC29A4 SLC2A10 SLC2A4 SLC2A6 SLC34A2 SLC35E4 SLC36A4 SLC38A4 SLC41A1 SLC45A1 SLC4A7 SLC5A5 SLC60A1 SLC6A12 SLC6A16 SLC6A17 SLC6A3 SLCO4A1 SLFN12 SLFN5 SLIT1 SMAD6 SMAD9 SMARCA1 SMARCA2 SMARCE1 SMC2 SMIM1 SMIM10L2B SMOC1 SMOC2 SMTN SMTNL1 SNAI3 SNCB SNPH SNRNP48 SNX25 SNX7 SORBS2 SORD SOWAHA SOX12 SOX14 SOX15 SOX4 SOX8 SP100 SP110 SP140L SP8 SPA17 SPACA6 SPAG5 SPAG6 SPATA31H1 SPATA33 SPATC1L SPC25 SPDYA SPEG SPIN2A SPIN3 SPINDOC SPON2 SPP1 SPRED1 SPRED3 SPRN SPRY1 SPTB SPTBN1 SQOR SRD5A1 SRGAP1 SRGAP2B SRGAP2C SRGAP3 SRPK3 SRSF12 SSBP2 SSBP3 SSTR2 SSUH2 SSX2IP ST3GAL5 ST6GAL1 ST8SIA1 STAG3 STAP2 STARD3NL STARD8 STAT1 STAT2 STAT5A STEAP3 STIL STK33 STK36 STMN1 STOX2 STPG4 STRADA STX2 STXBP6 SULT1A1 SULT2B1 SUSD3 SVIL SYBU SYCP2 SYK SYN3 SYNE3 SYNE4 SYNGAP1 SYNJ2BP SYT16 SYT5 SYTL1 SYTL4 TACC1 TACC3 TAF1A TAF5 TAGAP TAMALIN TBC1D16 TBCE TBCEL TBL1X TBX1 TCF19 TCF3 TCF7 TDRD5 TDRD7 TEAD2 TEAD4 TEC TEK TENT5C TEP1 TET1 TEX14 TEX9 TFF1 TFF2 TGFA TGIF2 TH THEM4 THRA THSD1 THYN1 TICRR TIGD7 TIPIN TK1 TKTL1 TLDC2 TLE2 TLE6 TLN2 TLR3 TLR4 TM6SF1 TMC6 TMCC2 TMCC3 TMED8 TMEFF1 TMEM139 TMEM151B TMEM178A TMEM178B TMEM218 TMEM243 TMEM255B TMEM51 TMEM59L TMEM65 TMEM81 TMEM88 TMEM92 TMEM98 TMOD2 TMPO TMSB10 TMSB15B TMSB4X TMTC4 TNC TNFAIP2 TNFRSF13C TNFRSF14 TNFRSF25 TNFRSF8 TNFRSF9 TNFSF10 TNFSF9 TNIK TNK1 TNNI3 TNNT1 TNNT3 TOB1 TONSL TOP2A TOR4A TP53I11 TPPP TPX2 TRAF3IP3 TRAIP TRANK1 TRERF1 TRIM14 TRIM2 TRIM21 TRIM22 TRIM38 TRIM47 TRIM5 TRIM60 TRIM65 TRIM68 TRIM69 TRIM7 TRIM71 TRIM9 TRIP10 TRIP13 TRMT10B TRNP1 TRO TROAP TRPC1 TRPM2 TSEN2 TSHZ1 TSPAN18 TSPAN2 TSPAN33 TSPEAR TSPO TSSK2 TSSK3 TSSK4 TSSK6 TTBK2 TTC23L TTC39B TTF2 TTK TTLL3 TTLL7 TUBB TUBB2B TUBB4A TUBE1 TUBG2 TWNK TXK TYMP TYMS U2AF1 UAP1L1 UBA7 UBASH3B UBE2C UBE2L6 UBE2QL1 UBE2T UBXN2B UBXN7 UCN2 UHRF1 UNC45B UNC5A UNC93A USH1C USHBP1 USP13 USP18 USP28 USP31 USP49 USP51 UTS2 VAMP1 VANGL1 VANGL2 VAV1 VEGFA VGF VIPR2 VOPP1 VSIG1 VSIG10L VSTM5 VWF WASF3 WDHD1 WDR19 WDR27 WDR35 WDR41 WDR47 WDR48 WDR54 WDR76 WFDC2 WHRN WIPF3 WNK3 WNT10A WNT11 WSCD1 WTIP WWC2 XAF1 XAGE3 XCR1 XIRP1 YBX2 YEATS2 YJEFN3 YPEL2 YWHAH ZBED2 ZBED3 ZBTB18 ZBTB26 ZBTB49 ZBTB8A ZC3H10 ZC3HAV1 ZC4H2 ZCCHC18 ZCCHC24 ZDHHC11 ZDHHC2 ZDHHC23 ZFAND4 ZFP28 ZFP3 ZFP30 ZFP36L1 ZFP42 ZFP62 ZFP69B ZFP82 ZFP90 ZFR2 ZFTA ZFYVE28 ZGRF1 ZKSCAN2 ZKSCAN3 ZKSCAN4 ZKSCAN7 ZKSCAN8 ZMYM1 ZNF100 ZNF107 ZNF112 ZNF121 ZNF124 ZNF133 ZNF16 ZNF175 ZNF180 ZNF184 ZNF189 ZNF19 ZNF2 ZNF205 ZNF219 ZNF221 ZNF222 ZNF224 ZNF225 ZNF227 ZNF229 ZNF23 ZNF232 ZNF234 ZNF239 ZNF250 ZNF254 ZNF257 ZNF264 ZNF266 ZNF267 ZNF273 ZNF275 ZNF280B ZNF280C ZNF284 ZNF296 ZNF3 ZNF30 ZNF300 ZNF302 ZNF319 ZNF32 ZNF324B ZNF331 ZNF334 ZNF343 ZNF347 ZNF35 ZNF354A ZNF354B ZNF354C ZNF366 ZNF37A ZNF382 ZNF423 ZNF430 ZNF433 ZNF44 ZNF441 ZNF445 ZNF467 ZNF469 ZNF470 ZNF473 ZNF48 ZNF484 ZNF485 ZNF486 ZNF490 ZNF491 ZNF492 ZNF496 ZNF501 ZNF503 ZNF510 ZNF512 ZNF514 ZNF516 ZNF519 ZNF550 ZNF555 ZNF556 ZNF558 ZNF560 ZNF561 ZNF562 ZNF578 ZNF579 ZNF583 ZNF586 ZNF594 ZNF599 ZNF611 ZNF615 ZNF616 ZNF619 ZNF620 ZNF629 ZNF665 ZNF669 ZNF670 ZNF671 ZNF675 ZNF678 ZNF684 ZNF689 ZNF695 ZNF696 ZNF699 ZNF707 ZNF714 ZNF717 ZNF724 ZNF726 ZNF730 ZNF732 ZNF764 ZNF771 ZNF774 ZNF776 ZNF780A ZNF780B ZNF792 ZNF808 ZNF835 ZNF836 ZNF846 ZNF879 ZNF90 ZPLD1 ZSCAN12 ZSCAN2 ZSCAN23 ZSCAN30 ZWINT ZYG11A
Column: pnas.2310502121.sd01.xlsx-DEGs_in_GATA2_KD_TSCs-Unnamed_3

Paper: PMC10895349 (part 1 of 4)
